Paper: PMC5574090
Gene lists read by software from the paper's tables and supplementary files (Rummagene). Names were converted to human gene symbols, whatever the organism studied; row order is not kept.

Column: 12864_2017_4081_MOESM4_ESM.xlsx-98_private_variants-GENE
Caption: against 202 control genomes of 66 different dog breeds and 3 wolves (Additional file **4**)  List of 98 private sequence variants of the sequenced PN-affected Leonberger in the critical region on CFA15. (XLSX 31 kb)
Genes (30): ADPRS AGO3 AGO4 BTF3L4 CSMD2 DLGAP3 GJA9 GRIK3 INPP5B KCNQ4 KIAA0319L LSM10 MACF1 MFSD2A MTF1 MYCBP MYCL NFYC NRDC PPT1 RIMS3 SCMH1 SLFNL1 TEKT2 THRAP3 TRIT1 ZFYVE9 ZMPSTE24 ZMYM1 ZMYM4
